Source: Rummagene, which extracts columns of genes from supplementary tables. Genes are given as human symbols even where the study used another organism, and not in the table's order.

Genes (14): ATXN3 SNX8 LRRK1 GOLGA6L22 EMC10 MUC4 KMT2D PRR36 MUC2 MUC5B MUC3A MUC16 ABI2 MUC5AC
Column: v1.xml-Table_6-Transcript_name

Paper: PMC13717741
